Paper: PMC5808070
Gene lists read by software from the paper's tables and supplementary files (Rummagene). Names were converted to human gene symbols, whatever the organism studied; row order is not kept.

Column: leu2017213a.nxml--Direct_TPG
Caption: regions have now been identified, all of which generate an in-frame MLL fusion protein (**Table 2A**)  Overview about the MLL recombinome 2017EPS15/AF1PMLLT11/AF1QASXL2AFF3/LAF4ABI2SEPT2GIGYF2NCKIPSD/AF3P21DCP1AKIAS1524GMPSLPPPDS5AFRYLSEPT11/FLJ10849AF4/AFF1SORBS2/ARGBP2KIF2ACENPK/FKSG14PRRC1AFF4/AF5Q31ARHGAP26/GRAFSMAP1CASP8AP2FOXO3/AF6Q21MLLT4/AF6TNRC18/KIAS1856CLIP2RUNDC3BFLNCCLTAMLLT3/AF9DAB2IP/AF9Q34RABGAP1FNBP1/FBP17LAMC3NEBLMLLT10/AF10ABI1TET1/LCXNRIP3BTBD18PRPF19ARHGEF17C2CD3PICALM/CALMMAML2CBLARHGEF12/LARGDCPSITPR2SARNP/CIP29GPHNCEP170B/KIAA0284KNL1/CASC5ZFYVE19/MPFYVETCF12AKAP13CREBBP/CBPMYH11GAS7TOP3ALASP1ACACAMLLT6/AF17CLTCSEPT9/AF17Q25ME2MLLT1/ENLACER1/ASAH3SH3GL1/EENVAV1MYO1FELLACTN4MAPRE1PFDN4SEPT5/CDCRELMKL1EP300/P300FOXO4/AFXSEPT6CT45S2FLNASACM1LEEFSEC/SELBNUP153AP2S2NOX4LOC100131626BUD13CEP164BCL9LLOC100128568
Genes (61): BTBD18, ARHGEF17, FNBP1, VAV1, GMPS, GAS7, FOXO3, MYO1F, PDS5A, ELL, DCP1A, MRTFA, ACTN4, ABI1, EPS15, GIGYF2, DCPS, TOP3A, RUNDC3B, CBL, CASP8AP2, PFDN4, TNRC18, CLTA, LAMC3, TCF12, SMAP1, BCL9L, NEBL, CEP164, PRPF19, ME2, RABGAP1, NUP153, KNL1, SEPTIN5, NOX4, CREBBP, EEFSEC, PRRC1, SEPTIN11, PICALM, BUD13, AKAP13, ACACA, MAML2, CLTC, ARHGEF12, ABI2, TET1, C2CD3, ARHGAP26, SEPTIN9, BCS1L, NRIP3, SEPTIN6, CEP170B, KIF2A, ACER1, MYH11, FLNA

Column: leu2017213a.nxml--TPG
Genes (54): CLIP2, NRIP3, ABI2, NOX4, CBL, TOP3A, NEBL, KIF2A, FRYL, MYH11, SACM1L, GIGYF2, ASXL2, CASP8AP2, CLTA, ELL, MAML2, LASP1, AKAP13, C2CD3, PRPF19, MAPRE1, RUNDC3B, ARHGEF17, BCL9L, NUP153, PRRC1, DCPS, BUD13, GMPS, ACACA, SEPTIN6, VAV1, RABGAP1, SMAP1, PDS5A, MRTFA, LAMC3, FLNC, ACTN4, FLNA, GAS7, CLTC, TCF12, ABI1, BTBD18, ME2, GPHN, DCP1A, CEP164, LPP, PFDN4, ITPR2, MYO1F
